Gene lists read by software from the paper's tables and supplementary files (Rummagene). Names were converted to human gene symbols, whatever the organism studied; row order is not kept.

Genes (7): APOA4, IGFALS, GOT1, PCBP1, DPEP1, MGAM, DSG2
Column: fimmu-14-1281732.nxml--UniProt_Gene_Name
Caption: α-CoVs (n=7), herpesviruses (n=8), and hemoplasmas (n=2), and are labeled with gene symbols ( **Table 2**)  Strict candidate serum biomarkers (AuROC ≥ 0.9) found for α-CoV, herpesvirus, and hemoplasma infectionsα-CoVsC4ADSG2F12GPIGSTO1RNH1HerpesvirusesFCGR2BLDHBLMNAPAFAH1B2RNASE4TSPAN2VNN3HemoplasmasTCN2

Genes (13): FCGR2B, GPI, LMNA, RNASE4, LDHB, GSTO1, RNH1, DSG2, PAFAH1B2, C4A, F12, TCN2, TSPAN2
Column: fimmu-14-1281732.nxml--Pathogen

Paper: PMC10773587
